Paper: PMC11452151
Source: Rummagene, which extracts columns of genes from supplementary tables. Genes are given as human symbols even where the study used another organism, and not in the table's order.

Column: Supplementary_material-Suppl.3-s3.docx-0-HGNC_Gene
Genes (6): CD109, GP1BA, GP1BB, ITGA2, ITGA2B, ITGB3
